Source: Rummagene, which extracts columns of genes from supplementary tables. Genes are given as human symbols even where the study used another organism, and not in the table's order.

Genes (65): FNDC4, CALR, CSDC2, MAP1LC3A, ACSS2, SMAD3, TCF19, ELF2, BRD3, NFATC1, UBE2L3, ERBB2, NUCKS1, PLEC, GADL1, NTN5, CYB5A, NPEPPS, GSDMC, XRCC6, RHOC, ASPN, CCDC116, NFATC3, SLC41A1, AMOTL2, TMEM50A, GTF2I, MED18, HLA-A, FGF7, GCSH, NF1, MEI1, TFAM, FAM227B, TOM1L2, DCST1, RHOA, MRTFA, UCN, SLC5A6, ATP5IF1, PPM1J, CTSF, NICN1, FNDC3A, TRNP1, POLH, TET2, DUOX1, DNAJC8, ACTN3, TSPAN9, RHCE, CSF1, SREBF1, PPP1R3A, BRD3OS, SLC25A29, AMT, NFE2L2, SLC7A6, USP4, RPS26
Column: 13293_2026_973_MOESM2_ESM.xlsb-Table_S11-Unnamed_1

Genes (54): SMAD3, SLC45A3, NF1, NOTUM, TOM1L2, MRTFA, RPS10, FST, AFG2B, PM20D1, TFAM, RHCE, NTN5, NFATC1, VGLL3, WDR73, NISCH, COX4I2, CST3, SMIM29, SENP2, NUCKS1, XPO7, RHOC, PSMA6, SLC30A4, LRRC45, TMEM50A, ERAP2, IL6, ALDH3A2, MMP24, SLC41A1, SLC7A6, CENPX, GAB2, CSF1, PLA2G15, GFPT1, GATM, TSPAN9, PLEC, SREBF1, FNDC3A, ERBB2, MYADML2, NT5DC2, PPM1J, IGFBP5, UBE2R2, SLC22A2, MED18, NFE2L2, DNAJC8
Column: 13293_2026_973_MOESM2_ESM.xlsb-Table_S11-Unnamed_2

Genes (16): SURF4, MTMR3, SLC25A29, GCSH, SLC5A6, MAP1LC3A, PC, RPS26, AK4, BRD3, ABCC5, KLF5, PAPLN, FGF7, ABO, XRCC6
Column: 13293_2026_973_MOESM2_ESM.xlsb-Table_S11-Unnamed_3

Genes (10): IP6K2, SLC45A3, PSMA6, ATMIN, SMIM29, NOTUM, DPCD, COQ10A, SLC2A4RG, ZBTB7B
Column: 13293_2026_973_MOESM2_ESM.xlsb-Table_S11-Unnamed_4

Paper: PMC13548639 (part 4 of 4)
